Gene lists read by software from the paper's tables and supplementary files (Rummagene). Names were converted to human gene symbols, whatever the organism studied; row order is not kept.

Genes (22): AGER, C3AR1, CCL25, CD19, CD22, CD72, CHGA, CSF2RA, CXCR1, DEFB1, FABP3, IL1R2, IL3RA, LTBP4, MBL2, MDK, PDGFRB, PRL, PROK2, RBP4, SST, TIE1
Column: fendo-14-1024244.nxml--Gene_Symbol
Caption: tissue-specific, excluding the two core genes, CSF2 and IL2. The first 18 rows in **Table 2**  The tissue-specific genes in Xp TS patientsC3AR1CCL25CD19CD22CD72CSF2RAPROK2IGLV1-44IL1R2IL3RACXCR1CHGADEFB1FABP3LTBP4MBL2MDKPDGFRBPRLRBP4SSTAGERTIE1

Paper: PMC9887020
